Paper: PMC3620486
Source: Rummagene, which extracts columns of genes from supplementary tables. Genes are given as human symbols even where the study used another organism, and not in the table's order.

Column: fnagi-05-00016.nxml--Unnamed_0
Caption: They function by removing acetyl groups from lysines via consuming NAD (Sinclair and Guarente, **1**)  Activity and localization of mammalian sirtuins and their effects on ADSIRT1SIRT2SIRT3SIRT4SIRT5SIRT6SIRT7
Genes (7): SIRT1, SIRT2, SIRT3, SIRT4, SIRT5, SIRT6, SIRT7
